Paper: PMC12721125 (part 60 of 164)
Source: Rummagene, which extracts columns of genes from supplementary tables. Genes are given as human symbols even where the study used another organism, and not in the table's order.

Column: peerj-13-20467-s006.xlsx-c5_go_v2023_2_Hs_symbols-Unnamed_151
Genes (1093): MYRF, MC4R, FCHO1, DDX52, PTPN2, TENT4B, CEP78, CASP5, CACNA2D1, CLPTM1, CD9, GGT1, CAV1, BRPF3, GPR52, FGR, FBXL20, NOS1AP, LAMTOR1, CHST13, PHACTR4, SOX14, ATXN2, LZTS1, CCNE2, OR10H4, APRT, GIT1, BACE1, ELF4, SEMA5A, TMIGD3, DNAJB14, HDAC1, BRINP1, WNT6, CXCL12, ITGB1, CDC42EP4, F2RL2, SMARCC1, GHDC, BCL2L11, NFATC4, KLF9, LIF, IRAK1, CYSLTR1, EEF1A1, BMPR1A, ATG16L2, CD74, LATS1, G3BP1, GCNT2, PRNP, SSNA1, OR2D3, PDGFRA, LAMTOR2, TPR, HTT, SLC30A9, KCNIP3, WNK1, CFAP91, NUDT7, ST18, OSR2, COPA, KIF9, TIFA, GEM, FMC1, LIPH, KRTAP4-11, PLK2, GABRR3, OPN3, CCDC125, KCNQ2, KLRC2, ATP12A, NLN, PABPC1, GPR101, BAK1, UNC13D, IRAK4, NEDD9, HCN4, TBX20, H4C2, SHOC2, UBE2D1, PTGIR, MAP2K7, FKBP1B, EME1, CEBPG, CHEK2, CDH18, DOC2A, H3C4, MEPCE, CDC37L1, NLE1, FAR1, CCN1, PRKAA1, MAPK14, ERBB2, DNAJB11, PTN, IFI6, TBC1D10C, FMN2, RAB23, PBXIP1, CGA, SFRP1, DOCK11, TSPO, SEC22B, SNX5, NF2, RAB3A, LTF, KPNA1, TTC8, SRSF6, MEX3C, PVR, HAP1, SLC9C1, LILRB1, USH1C, ITGA3, LACC1, MECP2, ZC3H12A, ETFBKMT, RABGAP1L, SLC31A2, SDHC, HAVCR2, KIT, BNC1, SLC27A5, DDIT3, CDK5RAP3, UFL1, NSMF, GC, KCNJ11, GPBAR1, TRIM5, AMHR2, DCTD, NEDD4L, NOG, PRPF39, LRPAP1, UGT1A1, RFLNB, PSRC1, XPC, THOC3, CDK5RAP2, MYO7A, FGFR2, CCL2, CNEP1R1, MAD2L2, GLRA1, UXT, NMT1, WRNIP1, DEFB124, CSRP1, OR10A4, COMP, COL6A6, CLIC4, ST3GAL3, ATP8B1, HIBADH, FAM89B, PIRT, UNK, DCANP1, DNM3, MGAT1, SLC8A1, EPOR, TBC1D17, GTF2H5, NEB, SRC, MAP3K7, STAC2, SLC4A11, GLCE, CTNNB1, FN1, NTHL1, SIRT1, SRCIN1, MYOG, MUC6, ZP1, PAX6, CD8A, PLCB3, NONO, HTR2A, ATP4A, EFNB3, SMO, DFFB, MX1, GJA5, HADHB, ELK4, OR2M4, FANCE, CCL5, DMPK, KCNA1, FAF1, OPRM1, SRGN, COG5, COQ4, TUBA1A, WDR77, DYNLT3, CCN4, SYTL4, DNMT3A, FAM162A, NBN, CCN2, ENDOG, UROS, KCNJ16, METRN, TUBB2B, CDK5, PIK3CA, MUL1, DDX23, DSN1, EPHB1, KLRC1, HLF, MAP3K5, MAFG, ENTPD1, CEP131, EPB41, PGLYRP3, KCNJ12, PTPN13, ATG12, MUC4, NEMF, PLPP6, MAP1B, CSRP3, LPA, CHD5, PDPK1, ATG3, MAP3K12, MTCH1, COPS3, CD226, NOTCH2, PSMB4, EPHX1, DCD, EGFR, DSCAML1, SPINK9, ZBTB7B, CCDC38, SEMA6A, ST8SIA4, GRK2, ROCK1, MEF2C, MED10, UQCRB, TMSB4X, CC2D2A, CIB3, SHH, IP6K1, LMO1, EIF2B5, PSMA6, FAM110C, PPP3CC, DNHD1, MAPK1, IFIT1, S1PR4, CIDEA, CHST12, SMOC2, SHTN1, C5AR1, PIK3CG, CCL19, CDC42, CAMKK1, ARG1, PLPPR3, GIMAP7, FCGR3A, ITGB7, TP53INP1, KPNB1, CDY2A, SCRIB, NAGLU, ZNRF4, BDKRB1, KLF13, FBXO17, KDM5D, RAN, NOD2, GRHL3, MTMR3, EPHB2, IL23R, HSPA1A, VAV1, CEP57, COL5A1, CYP3A5, NOS3, PRKCH, CAPN3, NDUFB4, GLMN, BTN3A1, OR1L6, FBXW8, BASP1, FLII, CFTR, SERPINF2, GSK3A, SLC7A11, ATXN3, SUN1, CYRIB, SEC31A, CFAP184, RASSF2, ATP23, PPT1, TARDBP, IFRD1, STX1A, FUT5, MAD2L1BP, STC1, APOA5, GHSR, LDLR, TGFBI, IL27, H3C2, MAP3K1, CRHR2, SASH1, PEA15, FLNA, PTPN1, KIF4B, P4HB, MMP28, NDE1, PLEKHG4, TPX2, HLA-DRB1, PDE8A, PRMT2, GAL, F11R, EDF1, DUSP10, ETF1, ZNRF2, CCKBR, CXCL11, CCNB1, MLH3, PDCD6IP, CIB2, CD36, CYLD, ZBTB1, TUB, IFNG, CRYL1, CNOT2, CD38, C4B, RARA, EIF4G2, BIN1, PTPRM, AKR1B1, TPH1, CACNA1A, TSPAN8, HSPA1B, FLRT1, NR1D1, SIRPA, CHAF1A, HOXB1, FOXD1, SPARC, TBXT, CLASP1, HDAC2, KCNA5, CTNNA2, RRP8, RBM4, F3, VAMP7, RBPMS2, CALCOCO2, CYP4F12, LILRB4, CTIF, STRC, KLF4, TNKS2, TWNK, TMSB15C, CD247, VPS4A, NEUROD2, HSBP1L1, TACC2, CASTOR2, SNAI1, GJC1, RBBP8, CKAP5, EIF4G1, NECTIN1, KCND3, NBEA, HUNK, CNOT4, WNT2B, CHMP7, CHRNB1, TUBD1, RTN4, PODXL, DVL1, RAB35, FBLL1, POLB, TWF1, F8, SETD1A, TPD52L1, E2F7, PTMA, ITGB2, PLP1, BCKDHB, CERS4, BCCIP, CACNB2, PRSS48, CDH26, PGR, RDH10, NUMB, DPEP1, NDP, TENT5B, ZNF703, CYP4F2, PNPLA8, CD244, DDX25, HTR2C, IL6ST, DENND2B, TRIM32, NLRP12, NCMAP, MAPRE3, GARS1, FAT1, NPRL3, DIS3, H2BC9, BNIP1, SEC13, RNASET2, SMC3, FOXJ1, IL4, CDH1, ENO2, JCHAIN, CEACAM1, RUVBL2, GPR35, PSMD11, PDE5A, RPS27, EFNA5, C3, EXOC1, DAB2, PLCG1, KAT2B, POU5F1, CDC25B, CDC27, NDUFAF2, TGFA, TLN1, RNF144A, OSR1, RGS2, EZH2, BPIFB1, SLC35D2, GDNF, HEMK2, GRB7, HFE, DAZ4, OBP2A, SHISA7, BOC, ARHGEF9, HNRNPU, GAB1, UBE2V2, ATP6V1B2, SEMA3C, PARK7, HSP90AA1, RTRAF, CASK, SULT2A1, TMEM95, FGF9, P2RX4, SMCP, CPB1, SLC9D1, CEACAM4, NLRP3, RREB1, EDN1, CDH2, H3-3A, CD40, HDAC3, PRMT3, RASAL1, CTDSPL, SPRR1A, VAX1, KANK1, OC90, PPP1R1B, SCARB1, HOXA7, FBXO2, LHFPL2, RAF1, F2RL1, PLA2G6, TEKT2, REPS1, FHL2, PIK3R3, CASP8, UCP2, WNT7B, TBC1D20, SIAH2, PKHD1, PGLYRP2, PI4KA, DDB1, TSC1, DKK4, PCYT2, ATP8B4, ATP6V0D2, PHOX2B, PLPP3, FZD5, XCL1, HMGB1, CD6, EXTL3, NME5, MUSK, TRMT10B, TLE3, CTNND2, PKIG, PARD3B, KLHL22, CHRNA7, LSM6, RC3H1, SERPINA10, EHMT2, SGO2, CMAS, CCR7, NAGK, SLC9B2, GRIA3, CEP126, FES, PLOD1, DOCK2, TACSTD2, SERPINB3, NUDT2, NUCKS1, HNRNPR, MICU1, MBL2, LGR5, PTGS2, FXYD5, P2RY1, B4GALT6, RPL22, PDE4B, XKR5, GDF2, ZDHHC12, PLXNB2, PTPRC, BCL10, FOXF2, DNAH1, RANBP2, WNT5A, IL10RA, EN1, TGFB3, SSH1, SESN2, BCL11A, FOLR2, IFT80, FEZ1, CITED2, PEX2, GABARAPL1, EBI3, YBX3, CRK, SERPINC1, FFAR3, CALHM3, RAB8A, MDGA1, JMJD8, CD40LG, NOXA1, YTHDF1, MAX, CALR, IL10, DEFB4A, FOXRED1, TMEM109, SLC22A7, KCNC3, ECSIT, GDF5, OSBP, EPHA3, NCAPD3, VTI1A, ATP6V0E2, SUMO1, NRP2, RGL1, DPM1, PRSS56, RBP4, TULP1, GCM2, TRDN, PPM1F, BDNF, SORD, KDR, NTPCR, TGFB2, SMYD1, SMG5, RARS1, F9, PWP1, LYN, EMILIN1, CHMP6, NEDD4, NUPR1, KCNAB1, REST, MYOD1, SLC12A1, WIPF3, STAG1, PARN, EIPR1, RACK1, SLCO1A2, PPFIA2, CIT, HECW2, BMP1, CITED1, DBN1, CADM1, SLC39A3, PDPN, MALT1, PAFAH1B1, NR0B2, GRM1, NEK2, OPA1, HAS1, PTPRS, PPP2R1A, TNR, PTK2B, MPDU1, CCNB3, CSNK1E, PDCD6, CLDN19, PRDM13, PHF23, SLC4A4, COX5A, DNM2, PDE6B, GBP1, RPUSD4, TNRC6A, MMP2, DOCK5, HCAR1, REC8, SLC18B1, TRAF7, PINK1, DNER, BSX, CD63, DYNC2I2, NAP1L4, SRF, ITGAM, FKBP10, GFI1, SNIP1, LCK, LRRC7, CDC123, CLEC14A, DERA, TBC1D31, CCL4, RASGRP1, CHRM3, DSC2, STXBP4, MAOB, STMN3, CDK1, SLAMF1, CDKN2D, PDCL3, PHF2, PYCARD, IRF2, ALG3, HGD, PTGIS, ICOS, CYTH1, CSF1, CDK5R2, PRMT8, NDFIP1, FMO5, CLDN7, FXR1, MRPS21, NOP2, RIMS4, DISP3, CCND3, NT5C2, DGKQ, OR2A12, E2F2, NCK1, NLRP2B, SLC7A10, SCIN, HSF1, STK39, CHMP2A, MPP1, KLK14, CDK9, CHRNA10, OBI1, PKD2, TBX3, DEPTOR, SLC7A6, RBPJ, CHI3L1, TMEM14B, PRKCD, PTPRD, STX11, CDH7, BST1, XRN1, RUNX1, TNFSF12, FOXL2, KEAP1, MAP2K4, HOMER1, DLX5, PTPRQ, NIPBL, SLC20A2, RHOA, FGD2, ROPN1L, BLM, VDAC1, FUS, SKOR2, MTOR, FPR1, NDUFS8, RBMX, NLGN1, ZDHHC14, PLCG2, MDM4, DLC1, TTLL4, CYBB, CLDN17, COL5A2, VPS33B, FLT3, IL1B, KLHL31, IL33, PLPP7, THAP4, PPP1R15B, TASOR, DDX3X, CYP11B1, ELP4, CFC1, TNIP3, GPR132, TNP1, DDT, SHLD3, NOP53, ZBTB20, SLC25A26, GPRC5A, PMEPA1, S100A9, PROX1, PECAM1, CSPG5, TFE3, TACC3, TRPM2, TGFBR1, PSG3, PRDX6, EXOSC3, MBTD1, CARD19, RSPH6A, GRM5, DHX33, SH2D1A, RFPL4A, RAB13, THUMPD3, INPP5K, RNASE10, STING1, CREB3L1, TOGARAM1, DDR1, CHRNE, SPAG6, MSH2, SLBP, BHLHA15, UST, DHRS2, VPS35, HEBP2, SAFB2, CSTB, HIPK1, MARK2, CSN2, CHMP1A, FGB, PSD2, LCMT1, INSL3, CPTP, SOX11, SLC6A17, TCIM, SAE1, KAT2A, CALM3, HLA-C, CABIN1, HRG, CBLC, FZD6, TFB2M, C5, DBP, BMERB1, RAG2, DDX11, CDC23, LYPD6, TMIGD2, CSNK1A1L, GPR18, LPIN1, MYH7, CDC50A, TMEM150A, SPRY1, LSM2, SYT11, CYBRD1, ETV2, GLRX, SOD1, LRAT, IL12A, NOX4, GUCY2D, PHKG2, CSF1R, TUBGCP3, ELF1, CORO1C, USP26, THBS1, HMGCS1, GZMM, CCL24, FAM47E, SOCS3, GOLGA3, SPIDR, MCRS1, CELSR2, MTBP, TTYH1, PTPRK, SEPTIN14, SLC8A2, TAF9, SMARCD1, BCOR, CARNS1, RXFP2, REN, VPS11, PUM2, YAP1, CDC42SE2, SYT7, CYC1, SLC36A1, METTL3, DRG1, NDUFB3, MAP3K4, PRKAR2B, MICB, TIGIT, IFNE, RPS7, FHOD1, PTPN12, CRBN, TRAIP, ASPSCR1, SCARB2, ATP5F1D, BMP2, CAPN7, HPGD, MAFB, CHAF1B, TNMD, TMCO1, CCL3L1, NPEPL1, GAL3ST3, PIAS3, MSTN, KRT73, IGF1, FTSJ1, BPTF, DUSP22, CNKSR2, RMI1, KCNE4, CD44, B4GALT1, FZD2, UBTFL1, HLA-E, DCUN1D1, GADD45GIP1, SLC30A10, BRMS1L, SETMAR, GCGR, HPN, TIMM17B, EI24, MTHFD1, DGKZ, BAIAP3, SETD9, LEP, PREPL, GRIN3A, SHANK3, CDC20B, NDUFS1, MAP2K3, CDH3, HOXA11, SIAE, NFIL3, HLA-DPB1, GSTM2, EXOSC9

Column: peerj-13-20467-s006.xlsx-c5_go_v2023_2_Hs_symbols-Unnamed_152
Genes (1065): EIF2AK1, GCSAM, MCRS1, ZDHHC6, SDHD, SLC15A4, NPM2, HLA-DRB3, ZBTB7A, PPP1R16B, ATP13A1, TCIRG1, MYF5, SLC4A2, GAB2, CMTM7, CIB4, TLE4, LIPI, ELL3, PITPNA, CCDC88A, TRIM37, KLRF2, DHRSX, VPS35, SIRT7, SEPTIN2, DTNBP1, IP6K2, CHCHD2, MAPK8IP3, RAB8B, GHRL, STAC, RPH3A, CNOT7, EIF4G1, RC3H2, FTSJ3, HAO1, EPO, GTF3C1, MTMR8, DSG2, FPR2, PIK3R1, KMT2A, PLCB1, EDNRA, LPL, ITGA8, LRRK2, DDR2, PEAK1, YLPM1, ANKK1, UBE2N, NCK2, CEP250, GEN1, PLCG2, S100A7, CDH1, BTN2A2, RGL3, CHFR, DNM1L, TP53, VPS4B, RB1, NMT2, DAG1, UBXN2B, HCAR2, CEP83, NSL1, PGLYRP3, CDH8, XRCC5, CALY, IFNB1, CCL25, KCNQ3, RIPK2, DEFA1, SPAST, ZBP1, MTHFD2L, CYP11B2, POLD1, DVL1, RENBP, COPS2, TTLL5, KCNJ18, ATP9A, NPEPPS, MAP2, MTA1, MDM2, BDKRB2, CDC42EP5, MLH1, PRPF4, PARD6A, TOX, OXSR1, SYT9, ITPR1, FDXACB1, CFAP97D1, INS, CHD1, MAP3K14, CCL2, SOCS5, HIPK2, TMSB4X, CILP, ITPKB, WNT4, HRG, IFNK, SP3, IFNG, SNX4, IFIT5, RIF1, HOXB2, FLCN, LAG3, NF1, PTK6, KEAP1, PRKN, KLF2, HAS2, CAPRIN1, STAT3, BMAL1, SBF1, KCNK10, CASP7, TRIM58, MAVS, FZD7, UQCRQ, DMRTA2, RAB21, PRNP, BAG4, CRYM, HLA-DPA1, GRIA1, TUBG1, MBOAT4, DHH, GCDH, OGDH, IFT20, SLC8A3, DIPK2A, CD4, FGFR2, CRADD, CCAR2, MAPK12, LTF, SIN3A, TBC1D7, DDRGK1, SMYD1, AURKA, CEP57L1, SDAD1, ZBTB1, KIF20B, OR2F1, EPS8L2, TPP1, DBH, PYCARD, CD68, KMT5A, FAM161A, VEGFA, DHRS3, SLC27A6, MIF, SLC25A46, EFNB1, RAC1, VPS39, COX6B1, GABARAPL2, OR2A14, NDEL1, HAND1, CCN6, SLC24A4, PGF, WNT3, CIDEA, DHX36, OTUD5, TWF1, NR1D1, LIF, PPP3CB, STX4, LZTS2, CTNNBIP1, REXO2, IGF1, GRM6, CD44, TGFBR2, NANS, PTPRU, NUMBL, SNW1, PHF8, RBP4, LATS2, RPS6KB1, SFRP1, CDK5RAP1, CHORDC1, KITLG, SETD1B, SPRY2, CTNS, GMFB, P2RX7, CSNK2A1, EXOSC4, PRKD2, PIK3R4, ELP5, CXCL9, STATH, STMN4, PLK2, KCNJ2, DNAAF4, NPPA, NLRP5, LYN, PTGS1, THAP11, RASGRP4, PICALM, SLC28A2, STK3, EID1, FBXO21, TPO, PDGFA, HGS, CNN3, SEMA3E, G6PD, RGN, LILRB2, SLC35D3, E2F7, LYAR, FAM3D, DYSF, TP53RK, FMN2, PLEK, ICOSLG, CEBPA, TPTE2, FOXH1, DNMT3B, NOXRED1, GRB10, CARD10, RSPO2, PARP1, CCL3L3, FGF1, FMN1, CACNB3, OTP, PSG4, VTI1B, DNMBP, TFEC, MALT1, PTPRM, RHOH, MAP2K1, DKKL1, PRR7, IL1B, DNM3, EIF4G3, PLCG1, EGLN1, ARG2, SLC9C1, CASTOR1, KLRC3, HERC1, CCL24, PWP2, SUPT6H, MEAF6, TNFRSF13C, MVP, TRIM34, PABPC1L, IL34, RELN, CCNB1IP1, GOLGA4, SMG1, YBX1, NLGN1, AQR, USF1, MAPK3, CD3E, CENATAC, HLA-F, AVPR1B, BCL2L1, TLR9, IL12B, RIC8A, GHRHR, ALG6, H3C6, FCRL4, CHRNG, GDF5, CCL7, SRSF7, NDST1, PARG, DEK, BRINP2, MRLN, CDSN, CD247, MMP8, TPCN2, COG6, VDR, PACS1, KANK2, TNFRSF1B, CLCN3, KCNQ1, SYK, PLPPR4, KRT74, ENO3, POU6F1, GCK, HOXA9, FEM1A, FREY1, CLIC4, NDFIP2, TBX3, BIN1, DDX6, OR2M5, CDK13, SLC7A11, NFATC4, MOSPD2, LEF1, TLN2, DIABLO, SLC6A18, CD74, OPRK1, ERFE, SHISA8, FEZ2, CSRP2, GFUS, CH25H, RECQL5, EZR, TMEM131L, RAB1A, SERPINA11, PIK3CB, ECE1, HSD17B12, SLC9C2, MAGEA4, IKBKB, UBTF, ETFDH, CR1, SHISA6, PHF20, NOS3, NUP98, TCAP, BCL10, NEUROG1, PRDM14, NCAPG, CTTN, HCK, TBX5, REPS2, FLT1, PSD3, CD109, DOCK10, HNRNPU, CYTH2, TMEM147, RPS6KA2, TADA2A, PORCN, PRKCI, ATP7A, RETSAT, ATG5, TACC3, RAD21, CASC3, OTX2, HOMER1, OSBPL11, XPO1, BATF, PKLR, SCARF1, GLYAT, MPO, SLC30A2, ZDHHC2, CCT2, THBS1, MYOG, FLRT3, CDK5RAP2, VPS13C, STAG2, ATP2A1, FLNA, FIG4, TPPP, CFLAR, OOEP, BTBD18, OR10H5, NPHP3, CEBPG, SLC36A4, CKAP2, USP27X, DOCK4, GPR88, KLHL22, SEC16A, RPS3, HELLS, CDK5, ATG13, HSF1, NOXO1, SCGB2A1, CLDN3, DMTN, LACRT, CERS5, ATP6V1A, BCKDK, RGMA, EME2, MCOLN1, SMG6, SNX6, ATP5IF1, PMVK, NCAPD2, DPM2, PGRMC1, UQCRC1, FXYD1, H3C3, MSN, CYP1A1, MRPS22, PPP2CB, TOM1, GSX2, ZFP36L1, NEBL, FXR2, PTK2B, SETDB1, ITGB1BP2, STAT1, DOCK6, DOCK3, PHF19, PROM2, SIRT2, HTRA2, DDX3X, MYOD1, HAVCR2, PROX1, NR1H4, RARA, ENTPD2, GNAI2, RPAP3, KRTAP4-12, TWNK, HSPA1B, PTMS, EZH2, SCN2A, NAGLU, THOC5, BECN1, TIMM21, TARDBP, DBNL, RPS27A, TWF2, CNGB1, REG3A, RWDD3, PRKAA2, BCS1L, HSPA1A, KMT2D, RBL1, INSR, PTPRR, MGP, PIK3CG, GSTO1, ATG2A, FEV, SIRT1, CALHM1, HSPA2, SPRR1B, DEFB124, CEP55, IRF1, ATP5F1E, NOP53, ZC3H12A, NLRP6, ITGB2, BNIP3, CYFIP1, PDE8B, TERT, FKBP14, GAL3ST4, MAD2L1, CHMP7, ZDHHC18, PDCD6, GLRA2, LIME1, REST, MAP2K5, GAS6, CITED2, PLPPR1, CNOT6, KCND2, CUL1, RSPH4A, TMEM175, SAR1A, IRAK2, ENTPD7, NLRP3, PLXND1, GLRX3, HOMER2, UGGT1, CAMKK2, GUCY2F, MAP3K5, CLASP2, DYNC2LI1, IL12A, FANCF, XKR6, CYP4F3, GDF7, RAB3A, IRAG1, FOXO3, NOG, CDC20, VAMP1, CCL5, LDLRAD3, HEXIM1, DDX54, EFCAB7, IQSEC1, CTNND1, BTN3A2, CTBP2, C6, KCNA10, CDY2B, GPSM1, NEDD4, CYP4F2, VASH1, SOX9, METTL13, EMILIN2, ING1, HPX, SPTA1, STXBP3, PRMT5, RFPL4AL1, CLEC4G, TMEM63A, CD8B, TBC1D23, DAXX, CCDC57, MOXD1, EMX1, VAV3, NDRG4, TSC1, GPR15LG, G3BP1, STAC3, TRAF2, XPO4, ZP2, HTR2B, KLHL40, KHDC4, MYO6, ECD, CDC26, GABPA, CHMP5, SLC32A1, KAT5, NF2, IL3, GIP, GAPDH, DGAT1, PARK7, BCL11B, NHEJ1, LZTR1, PDIA2, PDE6C, SNRNP200, HMGCS2, LFNG, RHEB, RNF212, FUT6, GRIA4, CDK1, CDH19, PATZ1, NDUFB5, CSNK1G1, MARK3, PRKCD, SIRT3, RNF144B, FER1L5, TRIM32, IFT74, CHAF1B, MAP3K20, SLC2A13, SLC8A2, VAX2, OR1L8, UBE3A, CACTIN, COL7A1, BPIFB3, CPB2, PHF14, TACR1, CEACAM7, PRDM11, TESK1, SDC1, CLGN, IL7, GPR119, MGAT2, EDNRB, PTK2, GRM5, ST8SIA2, F2RL1, DRD2, CMPK1, CCND1, MEX3D, CHRNA3, SH3RF1, MTBP, GNA12, SEC31B, MEF2C, MAP4K1, SULT2B1, RPS11, DNAJB2, TIRAP, MPC2, EXOC8, CD300H, NCOA1, COL8A1, HDAC6, PPT1, RAD23A, KIF5A, STC1, CDC25C, ST3GAL4, RPF2, PLOD2, UBAP2L, CCNB2, PPARG, NNMT, FAP, RANBP3L, S1PR5, CALCOCO2, RBP1, DDX27, CCBE1, PTPRA, TOPORS, HTR3A, BMPR1B, PDCD10, MYOC, TBL1X, PNCK, LSM3, CYCS, SIGLEC10, CHERP, RGS4, HLA-DQA1, CDKN1B, LOXL3, DCLRE1B, PIK3C3, SERPIND1, GPR183, MYL2, TPH2, DGKZ, FANK1, CEP192, BACE2, JPT2, LCP2, DYNLL2, PEF1, CD244, PTPN13, NFATC2, CAV2, TBX20, CDK5RAP3, PTGER4, PSMD12, PCK1, SLC12A2, SPATA19, CELA2A, FAR2, MYO7B, NOX1, DCD, COQ5, APOB, GSK3A, CCN1, EPHA7, MAPT, DHX33, F9, PTPRS, SPINT1, CHMP3, JUP, CHIA, CTDNEP1, CRLS1, EEF1A1, SEC24A, PARP16, SPC24, ODC1, HSP90B1, NT5C3A, RARRES2, SNU13, BCL2L2, TGFB1, OSER1, PELI3, PIBF1, GNL3L, FLOT1, SLC22A4, ARL1, LAMTOR3, SLC25A31, PSMB10, DNAJC17, WNT9B, NEO1, SMARCD2, CCR7, PPARA, EFHB, PTPN2, CLDN18, THADA, LGR6, PI4KB, NTF3, SOCS4, H4C3, P2RX5, IQCF1, CDK10, SMG5, NEUROD1, CD46, RAB20, TEKT3, RANBP2, BAP1, LRRC32, MAPK1, TULP1, NAPEPLD, IFIT1B, IDO1, RPL22L1, GATM, PTEN, BMP10, CHRNB2, MSH4, HP, MAD2L2, TARS2, S1PR1, CCNF, CSF2, FBP1, BOK, PML, TTYH2, SUN2, DCUN1D2, B4GALT7, MBD5, TAF9B, RUBCN, CALHM4, NDUFAF5, CSNK1D, NFYA, OTOR, P2RX4, AKR1B10, SECISBP2, ENTR1, MED11, COX5B, CACNB1, TNXB, PLEKHG4B, SH2D1B, CYP3A7, GPER1, TRIB1, PIKFYVE, CD79A, FFAR4, FOSL1, FOXF1, FGFR3, GCNT3, DSCC1, SLC7A7, CDC34, H3-3B, GRIN3B, NGEF, BRAF, BUB1, CHRNA9, SNAI2, LHX1, VAMP8, EIF2D, EPHB2, PTPN11, HEXB, SLC7A5, NUGGC, CLN3, NOTCH1, PPP3R1, EXOC4, ERBB2, DOC2B, ENSA, NDUFB4, TRMT10C, SLC7A13, GHITM, TRAF1, NDUFV1, BMP4, CADM4, TREM2, PBX1, ST8SIA5, SEMA6B, CHST14, FGF23, DIS3L, KCNAB2, DYNC1H1, HLX, GUCA1A, KPNA2, CD47, SELENOS, PEX5, HECTD1, FXYD6, CIB1, YY1, MEGF8, WNT7B, FBXO2, POLR1A, SERPINB4, GJD2, TSC2, SLC4A5, CREBBP, BTC, TNF, CRCP, PRSS50, RASGRP2, RYBP, ZFP91, KCNE5, CACNA1B, PDE4D, CTLA4, SWI5, UTRN, HIBADH, DAZAP1, KDF1, ZFYVE1, WEE2, BLOC1S6, FBL, HSP90AB1, KCNE1, CDH13, RTN4, CDC23, SEMA5A, KCNIP4, FAM220A, STX19, COPB1, MYRFL, FIGNL1, SLCO1B1, LRP6, FERMT1, CCNE1, IRF3, VPS54, GRXCR2, KLK5, TPGS1, BLOC1S1, OSBPL3, CLASP1, GCG, MFSD2A, HIBCH, TIE1, KLC3, TXN, RACGAP1, CHMP6, NCSTN, CD24, IL36R, LARS1, FLNC, LATS1, SEH1L, SPOCK1, NECTIN1, TTC39B, CFC1B, ASTN2, CRMP1, MMP28, SMC5, FOXM1, SLC36A2, DDIT3, REPIN1, NAP1L5, DAAM2, F7, DNAH10, EEF1A2, SPP1, DUSP22, PTPRO, NDUFS2, CDH3, TWIST1, EP300, L3MBTL1, FOXRED1, NOD1, CALR

Column: peerj-13-20467-s006.xlsx-c5_go_v2023_2_Hs_symbols-Unnamed_153
Genes (1058): SEH1L, OR2A2, EFR3A, CFL1, BTG1, CTTNBP2NL, TACC3, CHRNA4, THRA, KNL1, PKD1, RBFA, PVR, CSF3, NCAPG2, KANK1, TMBIM4, MAPK3, DUSP3, TMC1, CD2AP, ENPP4, MAEL, CAT, PUM2, SSTR4, HOXB3, EXOC5, BCL6, COPB2, SRSF6, VAMP7, MPL, MAP3K7, TPRKB, SWSAP1, BPIFC, SPART, RET, FERMT2, CIB1, RALBP1, KHDC3L, AVPR2, MOSPD2, ATP6V1B1, SPTBN5, HMGN1, GMPR2, KITLG, CDKN1B, OR2F2, PTPN2, SPTB, PPP3R2, STC2, PTPRS, NLRP6, KMT2A, SRF, MEAF6, CCL21, PLPPR2, EVI2B, ERMN, FLRT3, PDE6D, HEMK2, FN1, MED12, CHAT, PIK3C2A, CDK5RAP3, DRC1, EML3, CIRBP, UBE3A, HPX, CCN4, RASIP1, CCL4, NKAP, SEPTIN3, TACR2, TGFB2, SLC2A1, MGAT3, MBOAT1, UCP1, HLA-G, SOCS5, TP53, UGGT2, EIF4H, SLC8A3, DDX56, PSG9, NR4A2, CKAP5, DEFA1B, WHRN, XRCC6, SESN2, STIM1, IP6K3, MTBP, ANXA6, ZC3H8, MARK2, LYST, MAP2K7, CYBA, CAMK1D, CUL2, LGR4, DDX20, GLRA1, HES1, LST1, GALNT1, NECTIN3, ARHGAP11B, SOX4, CALY, RPL11, BRINP3, PPARA, CHRNB3, GLRA3, OGDHL, EGFR, NR1H4, PTCH1, BCL3, HAO2, ELP6, GAB1, DOCK5, CENPA, CLEC6A, NLRX1, FBXO45, IL9, STK4, LDHC, ZNRF4, FURIN, YY1, STAC2, TRAF2, EPPIN, EDNRB, CCL1, PWP1, PBX3, PRSS51, EFNA5, DNM1L, CEP63, POLD3, RFX3, SEC22B, NDP, PPP1R35, RAPH1, TGFB3, PI4KB, FUNDC1, HIBCH, TBC1D5, OR1M1, CADM1, GLRX5, SLC7A8, KCNK2, MMP24, KIF5B, WDR62, PRNP, PIK3CA, OR10J1, CD244, KLF4, PIN1, SPN, NELFA, GTSE1, WNT3A, CD8B2, HSPB1, CPNE1, GSTM2, NR1H3, MAD2L2, CLASP2, COL8A2, WEE1, GRB2, ITGB3, DTYMK, HLA-A, GRIP1, DRC9, TNFRSF1B, ST3GAL6, CCNO, MRPS23, PEF1, VCAM1, ATG16L1, PSEN1, RNF2, CYSLTR1, FGFRL1, NPY1R, POU4F1, TRIM38, VPS36, NCAPD3, ST8SIA6, TCN1, EIF3B, GAK, CEP89, SCD, ESRP1, PRKAA1, CNOT12, STXBP6, RNF180, GALK1, NOTCH1, CHURC1, RAB1B, CDK2AP2, SLC38A1, CTNNB1, DND1, GNB2, SEMA3C, SNAP25, DERL1, FLOT2, PRPF19, RBL2, DOCK2, SLAIN1, GCNT2, NPPB, RGL4, PAFAH1B1, ILK, DAB1, SLC8B1, MPP1, CDH9, MAP4, GAB3, TBX3, FXYD2, CYGB, FOXN1, PXN, NADK, IL1RAPL1, PTPN14, GPR101, DHX58, SPA17, HDAC6, CHD6, DNER, HSPA1B, MTOR, CCNE2, TMSB4X, KCNQ4, LRRK2, TLCD1, PRKCG, CRIP1, CALR, VASP, RAB11A, GCAT, TMSB4Y, RHOA, BEX2, DYNC1H1, YWHAE, CCL20, BORA, XK, MYOF, TRIB2, LATS2, OSBP, PIK3R2, SERPINE2, POPDC1, KCNE2, USP28, TPPP2, CHMP6, CDK1, TM7SF2, MFSD2A, COG7, ENY2, DIDO1, EID2, EIF4G1, FBLL1, CDK2, PALLD, SH3RF2, ATP7A, BMPR2, ATP13A2, OSGEP, VEGFA, EFNB3, STX3, WNT10B, DAZL, RPS27L, NDUFS3, MAP10, TENM4, DCN, THOC6, PRMT6, RBP4, FEZF1, HUS1, LAG3, SHISA7, IRGM, PPP2CA, CIBAR1, EPHB1, PHB2, CCL8, CNTLN, BOLL, FLT3, DCUN1D3, DSP, RIMS1, SERPINA1, PSD4, FGA, RFX6, CITED4, RNF168, CYP46A1, HTATIP2, NEU1, SPEN, SLC9A1, OGG1, CDC27, MUC1, GORASP1, FOXJ1, STBD1, MGARP, GIPR, VASH1, NFATC4, F2, LIMA1, RGS10, RPL23, UBQLN1, HTR3A, CNOT6L, LCMT1, CPD, BOK, IL12RB1, HNF4A, ETFRF1, MAP2K2, TPR, PYCARD, STX1A, INSIG1, SPC25, HLA-DRB4, EGF, TRAF4, JPH1, RAB3GAP1, NECAB2, MSTN, PPP3CA, LDHB, CDC20B, SESN1, FSHB, KRT75, CRTAP, DGAT2, IL12A, CREBBP, DHRS4, EXOC7, HDAC2, KLRC4-KLRK1, SLC4A3, CHP1, RPE65, CASTOR2, CTNND2, CYFIP2, GCLC, DYNLL1, EPG5, BCL2L10, PPARD, USH1C, NLGN1, PARD6B, RBP2, RPH3AL, KCNJ3, CHID1, MAP4K2, PKP2, BNIP1, GSN, CDYL, SMG6, SCARB2, TUBA1A, CHST15, TRIT1, HLA-DQA2, PTPRC, SHLD1, BTN3A3, PTPN22, FABP4, DOCK4, SLC25A12, KDM5B, EFNB2, SCT, ENTPD3, WNT9B, DVL2, RBBP6, HOMER3, GAR1, GATA3, HGF, CACNB2, GNA13, NHERF1, SLC25A32, CBARP, TSC1, NAGLU, TFAP4, GPX1, NPPC, TTLL6, NFYB, FKBP1B, GADD45A, FPR3, SLC4A10, IL31, TCF21, TYW5, CD55, ZP3, PSMD13, NPAP1, PARP6, LGALS3, MAP3K4, PTPRD, TLE5, PCK2, GDPD2, CD79B, MTNR1A, TMEM223, CSNK1G2, CNR2, MCOLN3, LDLRAD4, TNFAIP6, ODAD3, TBCE, NEXN, PHYH, KCNF1, COMMD7, EMX2, SMG5, DIS3L2, MYB, DENND4C, DDX28, SKP2, DEGS1, TBX1, CHD2, PDGFB, CCDC61, CYTH3, TUBGCP3, TMEM100, FZD8, SAR1B, DNMT3L, SLC34A1, PTK6, BACE1, NEDD9, PLPPR5, CDH2, SLC22A5, SLC7A5, RGP1, FUT7, GCNT4, CEACAM5, STK11, HAP1, RIPK2, SAE1, VOPP1, SP100, MACROH2A1, PSMB9, HYAL1, DNAAF19, IDO1, PJVK, NEFH, CALHM3, S100A11, PRCP, CREB3L1, BUB1B, CAPRIN2, SPINT2, GOLGA2, HLA-DPB1, EEF1A1, NKX6-1, HEG1, PLCG2, GIPC1, PKM, PACS2, EPYC, CASP8, PRAME, FNBP1L, OPA1, DOCK10, SLC22A2, S1PR1, FLOT1, SEMA4C, NUPR1, GSK3A, IGF1, CEACAM1, MFHAS1, C7, ARAF, IQSEC2, RARA, KANK3, GTF3C2, CHUK, NCOA2, CD27, SLC7A14, HIF1A, ZNF568, IFT81, HTR3B, HAND2, MAST1, TMCO6, H4C4, CDH13, IGF2, DLL1, MAPT, SNRNP25, FANCG, MSH2, IL1B, PRDM15, IFIT2, SERPINE1, AURKB, RPL10, CCNB2, TRIM54, PLEK, MIP, DACT1, TRPV1, RYR1, ORC1, RAB23, KIF13A, REXO4, LHX8, CLCA1, SACK1D, EFHC1, EIF2AK2, HMG20B, SOX11, WNT4, IFT88, CRIM1, FKBP4, DPM3, KCNA2, KCNJ2, RORA, RIC3, PDIA3, KCNAB3, BAMBI, FOXP3, NEUROD1, RARG, NPC1, CAMP, KDR, CYP4F8, OVOL2, HOXB8, GLE1, FEM1B, BECN1, TNF, ID2, PTGS2, PPT1, FGF10, CHMP2A, FMR1, MYT1L, TRIM59, SFRP2, IST1, PPFIA1, TGFBR3, NF1, KPNA3, CRIPTO, CSNK1E, THBS2, NSMCE2, CREB1, RUNX1, SKA1, KRI1, RAET1E, ATAD1, CD74, MLXIPL, GOLGA5, DDN, IL36A, PHF5A, WNT5A, MALT1, IFNAR1, BCL2, CCNG1, CUL7, DSN1, HMGCL, CAMKK2, LAMP3, OR2M7, PTPN6, FAP, SLC4A7, PIBF1, DRC4, BRD1, COL8A1, TCF7L2, IRF5, HSPB3, TWF2, TOGARAM1, NPEPPS, BRINP1, NCR3LG1, CYP27B1, PDE9A, PADI2, H3C4, SHISA9, PHF8, TIMM22, RALA, SLCO1B3, LSM4, BMP15, SLC30A6, CD80, SETDB2, EXOG, TRMT11, CLDN3, LDLRAP1, IFT38, FGB, DDX1, CSF1, SLC9C2, YBX3, CALHM5, FBXW7, ALG8, CLEC3B, TRPC5, CLDN19, GRIN1, PARP1, MPST, GMFG, DIRAS3, CACNA1C, ERBB3, ORAI1, PRDX1, NCKAP1, MEI4, CLN5, CCT3, ATPSCKMT, DIRAS1, MAPK7, EIF4G2, MID2, NQO1, PTH1R, MITD1, OSBPL8, UCP2, CACNB4, ITM2A, FBXO22, MARCHF7, CARMIL1, CD38, H3C7, ZBTB1, SIGLEC11, TTYH3, MAP3K2, SMAD4, CCDC88A, CDK16, IL2, TULP3, MYOD1, CLDN11, SMPD1, BLTP1, SNX7, SPATA33, KPNA2, CSRP3, CERT1, NDUFAF7, GSC, KIF26B, FOXC1, CHD1L, MCOLN2, ARL2BP, CALCA, CCR1, PDE4D, SPRR2B, KRTAP4-16, TEKT4, CDKAL1, UPF1, KLK7, DHX34, PITHD1, CNR1, IRAK3, SLC36A1, ATP9B, TP53BP1, ATL2, EIF2S1, SLC12A3, IL4, CDC26, HAS3, TRARG1, HLA-DRB1, UQCRC2, PCYT1B, MED1, SLC39A4, TLR3, CMPK2, SERPINB3, WNT6, SEMA6C, SYBU, EOMES, MAP3K11, RNASEK, HSD11B1, PSG5, CCM2, CDC42, OCEL1, DHX9, LRRTM1, SDC4, RELA, BARD1, HFE, DZIP1, PF4, SOX9, SEMG1, FAT1, THBS1, DOCK3, CDH4, SLC6A2, CLN3, CEBPA, XPO5, PRKN, BMP10, TMEM144, GCSH, RNF212B, JAK2, PIP4P2, SYTL2, XKR7, WNT3, DCHS1, PSRC1, MAPK8, GPR68, REST, G3BP1, NANOS1, CLDN1, CDH17, HJURP, EXOSC5, VPS28, PABPC1L2A, DNAH11, CHST11, CORO1A, PLK3, SLC30A10, CDK6, SMARCD3, ATP5F1A, PIK3R5, EPGN, DNAJB2, TRPC1, LAMP1, EPB41L5, MYO9A, HLA-E, SRSF9, OXTR, DOCK7, SMYD5, NTF4, COX6B1, MAP3K6, RNF112, LEP, IKBKB, GAP43, CRYAB, FNIP1, ATG2B, GRM7, SEC16B, HVCN1, FMN1, BTG2, E2F8, HEATR3, KLHL10, LPA, RPS12, FRMD7, TRAF1, ENO1, PBRM1, FAM107A, SIRT2, CCL26, CHORDC1, CDK5, CR1L, MEOX1, RB1, MYL3, IKBKE, GPR156, USF2, CITED1, OXR1, FEN1, CD47, NIPBL, P2RX7, SEPTIN4, BBS2, PNPLA3, IFNW1, SMO, GHSR, KCNJ11, CCL7, SCGB2A2, MYOC, LEPR, HSPD1, TNFRSF4, SCLT1, SERPINB5, COQ6, SELENOF, NDUFV2, IL13, PRPF40A, SPI1, CH25H, FABP1, BGLAP, NMNAT2, SKP1, ATXN1, TICAM1, DDX60, IL12B, CD4, CSNK2A2, GUF1, SASH1, PIGA, CYP19A1, GARIN5A, NCF1, CCL24, INPP5K, RACK1, LIMD1, STRAP, CUX2, RASSF9, FECH, WDR1, SIRT6, YJEFN3, ZFP36L1, VPS13D, PITPNB, HOPX, RGS12, UBE2W, NT5C3B, PEX7, PDCD6, DRD3, SYK, FHIT, PLOD3, LPXN, TTC7A, FKBP7, NOD2, ENOSF1, CLECL1, DCAF1, SLC28A3, BTRC, TXN, LATS1, BLOC1S2, SCRIB, SH3BP1, B4GALT1, CXCR4, STXBP1, SPO11, RAD23B, UST, CRY1, RSPH6A, GFER, ZNF236, PHLDB2, EPHB3, SERPINA12, CXCL10, NDUFB5, VPS41, CD19, AKR1B15, CELSR2, BFAR, TADA3, NPHS1, FADD, CEP295, APOBEC1, CERS6, NOP56, SETD2, PTK2B, SORBS2, FOXG1, MDM2, TNFAIP3, IRF3, NKX2-5, NDUFB6, MS4A1, YIPF4, PLXNB3, MICA, HTR2C, TAF9, ING2, FKTN, HSPA1A, BAD, ZNF205
